Paper: PMC6255055
Source: Rummagene, which extracts columns of genes from supplementary tables. Genes are given as human symbols even where the study used another organism, and not in the table's order.

Column: ijn-13-7845.nxml--Proteins
Caption: close to those in group D, whereas SIRT1 and AKT proteins were obviously increased (**Table 1**)  Immunohistochemical staining analysis of SIRT1, VEGF, PTEN, AKT, Caspase 9, MMP13, and type II collagen proteins in the cartilage (xˉ±s)SIRT1VEGFPTENAKTCaspase 9MMP13Type II collagen
Genes (5): AKT1, MMP13, PTEN, SIRT1, VEGFA
